Paper: PMC5081562
Source: Rummagene, which extracts columns of genes from supplementary tables. Genes are given as human symbols even where the study used another organism, and not in the table's order.

Column: srep36120.nxml--Gene_Name
Caption: distinct protein groups in MSCs and 4,937 in EVs, with molecular weights ranging from 10–**2**  EV markers expressed in EVsKPNB1EZRANXA4ACLYRAB14GNB1UBA1THBS1RANRAB5APTGFRNCCT5CCT3BSGAHCYRAB5BLAMP2ITGA6GSNFN1YWHAHTUBA1ATKTTCP1RAB8A
Genes (26): SDCBP, PGK1, ITGB1, PPIA, PFN1, SLC3A2, PRDX1, HSP90AA1, FASN, ALB, MSN, CFL1, HSPA5, EEF2, CD63, PKM, ANXA2, TPI1, ANXA5, GAPDH, LDHA, CLTC, ENO1, YWHAZ, PDCD6IP, CD81

Column: srep36120.nxml--Gene_Name_1
Genes (26): EHD4, TFRC, RAB7A, GDI2, RAC1, CDC42, RAB5C, LGALS3BP, A2M, ANXA1, ATP1A1, PRDX2, FLNA, ACTN4, YWHAG, RHOA, GNAS, ANXA6, ANXA11, YWHAQ, GNAI2, CLIC1, FLOT1, YWHAB, CCT2, MFGE8

Column: srep36120.nxml--Gene_Name_2
Genes (25): RAN, CCT3, GNB1, YWHAH, KPNB1, RAB14, RAB8A, UBA1, RAB5B, RAB5A, CCT5, THBS1, FN1, TCP1, ACLY, LAMP2, AHCY, ANXA4, TKT, ITGA6, EZR, TUBA1A, GSN, BSG, PTGFRN
